Paper: PMC7678100 (part 1 of 2)
Source: Rummagene, which extracts columns of genes from supplementary tables. Genes are given as human symbols even where the study used another organism, and not in the table's order.

Column: 12920_2020_823_MOESM1_ESM.xlsx-AP-2α_-_cancer_vs_non_-cancer-Unnamed_6
Caption: content of modules from particular analysis type has been summarized in the Additional file **1**  Additional file 1. Content of modules from particular Monocle3 approach
Genes (467): STAT6, PLEKHJ1, FBXL14, NFIC, EPS15L1, ZNF415, MAP7D1, WDTC1, GPX4, CALM3, ULK1, ZC3H10, TSPAN31, GATAD2A, TRAPPC3, ANKRD27, PEX11G, MON2, GNA11, FASN, PUSL1, CLIP1, MAP3K14, CCDC97, ZBTB7A, ARHGEF19, PRIM2, MED26, PPHLN1, RPL36, ATN1, C1orf159, SLC39A7, PEX14, REXO1, PAK4, C6orf89, ZNF653, MKNK2, CENPA, DBP, LRRC8E, GNB1L, SCARB1, TRIP10, DDAH2, HLCS, PTTG1, H6PD, NDUFA11, STX2, MBOAT7, RNFT2, FBXO21, FBRSL1, SRF, KIAA0319L, WDR18, NFYA, PLOD1, HNRNPL, CCDC92, ATP2B1, CCDC124, PSMD9, PHLDB3, MLLT1, ZBTB17, THOP1, ATXN2, RAD51, PXN, JAK1, CDYL, ACOT7, LDLRAP1, SUPT3H, MYBL2, SPHK2, TMBIM6, SAE1, PLEKHG5, E2F2, PHB2, PGPEP1, ZNF628, WIZ, CSRP2, FOXP4, SERTAD3, PIAS4, CNN2, BRD4, HSP90AB1, E2F3, CCND3, SLC11A2, DVL1, GARRE1, LSM4, SSU72, BCOR, BTBD9, DTNBP1, ATXN1, KLHL26, HSPA8, RXRB, SYMPK, BCL7A, KIF21A, PUM1, DYNLL1, KDM4B, SLC2A13, NR1H2, RILPL1, ACVR1B, C21orf58, JARID2, TMEM53, ARHGEF18, STK40, STRN4, TP73, STX10, BRIP1, NR2F6, MAST2, RNF220, USF2, EFHD2, ARHGEF1, BPHL, ARID3A, TMEM117, GNG12, DAZAP2, HDAC1, RANBP3, SLC19A1, TJAP1, ZNF787, TMTC2, ARID2, SPRING1, CROCC, NFKBIE, PSRC1, POMGNT1, RPL22, BLVRB, RERE, BRCA1, AGPAT3, SARS2, MED13L, COPZ1, DAZAP1, TFEB, EIF3K, DNMT1, CASZ1, LONP1, CHFR, AK2, SF3A2, ATF1, MKNK1, DHRS3, EML2, CLSPN, NOSIP, LRRC8D, TRPM4, TARBP2, RCC2, PLEKHM2, ZNF627, PPARD, LSS, E2F1, NUP210, TEAD2, SLC29A1, UBE4B, CDKN2C, ITPKC, ERCC1, LAMA5, OPA3, ZMYM6, MARK4, LMNB2, CLSTN1, ECSIT, PA2G4, PRMT1, EXOC2, LYRM4, PIP5K1C, ZNF362, LIG1, AAAS, DPP9, TNFAIP2, PLEKHA5, CDC6, BRME1, TEAD3, CARM1, AKT1S1, AP3D1, ARID1A, TBC1D22B, RPS2, ANKS1A, CC2D1B, PTBP1, SBNO2, EBNA1BP2, MLXIP, FBXW8, SSBP3, ZNF382, HOOK2, PHC2, AHDC1, FRS3, EPB41, TRIM62, RIC8B, NAPA, IRAK2, POC1A, SRRM5, CRTC1, BAZ2A, AKT2, CAPN12, MTHFR, ECH1, PCNT, FGGY, RSBN1, MXD3, HMGA1, CTNNBIP1, POLR1G, TAOK3, RASSF8, EZH2, TMTC3, RAD52, ABCA7, C2CD2, SPPL3, CDKAL1, U2AF2, ZNF526, TACC3, BRWD1, MRPL34, UPF1, STK11, PRDX2, ABHD8, LIMA1, DIAPH3, TPCN1, RBM19, KIF13A, TMEM205, VWA1, ZC3H4, AGRN, SPC24, UNG, CCDC106, SH3GL1, FANCE, CATSPERG, ANO6, PNKP, RPL13, GNB1, AACS, FARS2, PRDM2, PTK7, U2AF1L4, AKAP8L, ZDHHC18, SSH1, CTDSP2, STAT3, SMUG1, PPP1R12C, ZNF552, HIVEP1, BCAM, GPR153, DDX54, CLIC1, PARK7, TRAM2, RARG, SPPL2B, VPS13D, C19orf47, ETV2, DEPDC4, DOT1L, FGD6, PPP5C, OSBPL9, KLF16, DNM2, SPEN, IL4R, FOXJ3, VMAC, RUVBL2, TMCO4, CAPZB, NPAS1, HAUS8, DUSP16, MED16, CRADD, PVR, FRS2, RAB3D, SOD2, IKZF4, CDT1, SIPA1L3, RPS6KA1, DEDD2, HS2ST1, ATP13A1, ERC1, NADK, EHMT2, PSMG4, PTP4A2, ASF1B, PRR7, HDAC7, SLC9A1, BTBD2, POLD1, MAP2K7, CSNK1G2, AP2A1, NCOR2, MAPK14, OSBPL8, HIPK1, CORO1C, SCAMP4, TESK2, TCF3, NQO2, EVI5L, ZNF444, LTBR, YIF1B, MYO9B, RPL23A, APPL2, PPIE, NFIX, EEF1G, PKN1, SPSB2, CCDC61, TNPO2, PIK3R2, BCL3, RPS9, SHMT2, FOXM1, NIPAL3, TECR, CCNF, PKMYT1, VASP, PFKL, R3HDM2, RPL28, ACAP3, KDM2B, ACTN4, ACTR6, PRDM15, DNAJC16, ABCB9, ERI3, DUSP22, AMN1, TIMM50, PRPF40B, NCAPD2, HIP1R, ZBTB40, SLC27A1, PRKCZ, BSG, ZBTB45, KEAP1, FAF1, PLCXD1, SMARCC2, SCD, SP1, LUZP1, ZNF581, STMN1, RFX1, TUBA1C, CAPZA1, NOC2L, TK1, MVK, GYS1, FIZ1, FCGRT, DMPK, CIT, SKI, ST3GAL3, GDF11, OMA1, TRIM33, TNFRSF1A, ETV6, EIF4G3, ITSN1, CDC14A, MIB2, BCAT2, PITPNM2, AEBP2, ESYT1, ZFAND3, CIC, BCKDHA, TMEM63B, PPP1R13L, RBMX, RAP1A, SSBP4, OAZ1, TMEM120B, TAPBP, SLC44A2, RPL3, ADCY6, GRAMD1A, DIP2B, ZNF586, MAST3, CAMTA1, ELL, NPHP4, ILF3

Column: 12920_2020_823_MOESM1_ESM.xlsx-AP-2α_-_cancer_vs_non_-cancer-Unnamed_12
Caption: content of modules from particular analysis type has been summarized in the Additional file **1**  Additional file 1. Content of modules from particular Monocle3 approach
Genes (192): PIP4K2B, MYO18A, PPM1D, RPTOR, SRCAP, USP32, HELZ, PPP1R9B, MXRA7, PGS1, PRR14, SPOP, PAQR4, BCL7C, E4F1, GTF3C1, FAM117A, CCDC47, SAP30BP, TRIM37, TSEN54, HCFC1R1, TNRC6A, SNX29, RHBDF1, PDK2, PRKAR1A, MPV17L, TLCD1, ORAI3, SLC38A12, ADCY9, KATNIP, MSL1, AP2B1, LITAF, PARN, ASPSCR1, ERI2, TUBD1, TEX2, RABEP2, IFT140, HAPSTR1, ZNF747, CARHSP1, PHF12, DCAKD, ERBB2, STUB1, NHERF1, SPHK1, COG7, RARA, HEATR6, MVP, DNAJC7, TLK2, TBCD, MGRN1, KREMEN2, WDR90, TEX14, JMJD8, CDC42EP4, PCTP, AXIN1, CUEDC1, CPD, UBE2O, METRN, CORO7, STRADA, ANAPC11, PHKG2, PLEKHM1, USP7, SPATA20, SLC25A10, NHERF2, ACLY, THRA, CREBBP, RAB26, NSMCE1, NFE2L1, BAIAP2, STARD3, ROGDI, SSH2, PIGQ, CHTF18, PCGF2, TXNDC11, LASP1, CBX4, RNF151, PKD1, CCDC57, ACBD4, RHBDF2, ZNF213, CYB561, EME2, PLEKHH3, ARHGDIA, DHX8, GNA13, WFIKKN1, CSNK1D, NMRAL1, GLYR1, ZNF598, TRIM65, QRICH2, IQCK, GOSR2, NPLOC4, CASKIN2, LMF1, PRPSAP1, UNKL, XPO6, ZNF263, EEF2K, TFAP4, RNF40, PGAP3, MAP3K3, ARHGAP17, GRB2, SLC39A11, MAZ, GALK1, FOXK2, HGS, QTGAL, SEC14L1, PNMT, SLC38A10, ACTG1, MRPS23, TANC2, UNK, NTN3, AKAP1, ACACA, NAGLU, TRAP1, FAHD1, CBX8, LCMT1, MED24, TAF15, ZNF652, MLLT6, NEK8, HEXIM2, NDUFB10, RPS6KB1, SKA2, NTHL1, TSC2, RAB40C, CYTH1, GFER, RAB5C, LRRC45, BCAS3, YPEL2, APPBP2, TBL3, C12orf60, FLOT2, G6PC3, TRIM47, TBC1D24, FBF1, NF1, PCYT2, MAPK3, BFAR, WIPF2, NMT1, SMG1, RECQL5, CLEC16A, UBTF, RAB11FIP3, WDR24, GIT1, FBXL19

Column: 12920_2020_823_MOESM1_ESM.xlsx-AP-2α_-_cancer_vs_non_-cancer-Unnamed_18
Caption: content of modules from particular analysis type has been summarized in the Additional file **1**  Additional file 1. Content of modules from particular Monocle3 approach
Genes (177): ATG16L2, MRRF, DCST2, KIAA0513, POLA2, CENPP, PPP6C, PRDM12, GABBR1, LCN12, ARRDC1, WDR27, QSOX2, CHD9, ST6GALNAC6, ZNF19, CTCF, CCDC154, GFOD2, STRBP, LENG8, NOXA1, SNAPC4, BANP, MTAP, TTLL11, GALNS, TTLL3, CIMIP2A, FTO, STOM, ADAMTS13, RAD23B, USP20, SPG7, ANKRD11, EXD3, MSH5, NOTCH1, FXN, CSAD, RSPRY1, PTGES2, GPR107, ST6GALNAC4, RALGPS1, NCS1, GLG1, PLA2G15, RALGDS, WWP2, RANBP10, VAV2, MAPK8IP3, AGPAT2, ABCA1, COTL1, SLC12A4, BICD2, RNF38, KIFC3, CRAT, RGS3, MED27, INVS, MC1R, SPIRE2, CDC14B, NACC2, FNBP1, SHB, PHKB, MAMDC4, MAP1LC3B, VAC14, SPTAN1, PTRH1, MMP15, CDC25B, BRD10, RXRA, TPRN, TMEM8B, ST3GAL2, ATP6V0D1, GOLGA2, DBNDD1, GTF3C5, BRD3, PHF2, TJP2, MYO15B, USP10, ABL1, TRAF2, CIZ1, PHPT1, ACYP2, ABCG1, NUTF2, TERF2, NANS, CMTM4, CFDP1, SH3GLB2, TK2, ANAPC2, CAMSAP1, TRADD, DNAH1, PKN3, ZC3H18, FAM120A, FANCC, SLC9A5, ZDHHC7, PNPLA7, ITFG1, CPNE2, DAB2IP, NFX1, NUP93, LCAT, NTN5, FHOD1, SPIN1, WDR5, IL11RA, NEK6, ZDHHC1, FBXO31, AMFR, ABCA2, TUBB3, KANK1, TCF25, EHMT1, TBC1D2, CDK10, N4BP1, STXBP1, DRC4, MBTPS1, MVD, ZCCHC14, GNAQ, CYBA, MAN1B1, WWOX, CMIP, BCAR1, LRRC8A, CCDC102A, RBL2, SEC16A, STX1B, PRRT2, APRT, CTNNAL1, ACSF3, DENND1A, SLC27A4, MAPKAP1, EEIG1, KDM4C, ZFHX3, CENPT, ZMYND19, BTBD19, PHF19, GARNL3, GALT, RAPGEF1, ZNRF1, POMT1, NINJ1, AUH

Column: 12920_2020_823_MOESM1_ESM.xlsx-AP-2α_-_cancer_vs_non_-cancer-Unnamed_24
Caption: content of modules from particular analysis type has been summarized in the Additional file **1**  Additional file 1. Content of modules from particular Monocle3 approach
Genes (79): ARPC1A, IMPDH1, DNAJB6, PLOD3, ST7, PCDHA2, TECPR1, HIPK2, PCDHA9, TYW1B, ABCB8, PCDHAC2, SLC12A9, RHBDD2, AGFG2, MKLN1, UBE3C, GIGYF1, PRKRIP1, ZNF862, NAA38, FBXO24, GTF2IRD1, PCDHA13, EXOC4, PCDHA1, TMUB1, CREB3L2, AGK, LMBR1, SND1, PCDHA4, PRKAG2, LUC7L2, PCDHA12, PCDHA3, POR, BRI3, PCDHA6, LIMK1, ZNF277, SLC37A3, DYNC2I1, CHCHD3, ESYT2, PNPLA8, PCDHA5, EPHB4, WDR91, PCDHAC1, SRPK2, LRCH4, GALNT11, HBP1, AP1S1, IMMP2L, COG5, CUX1, PCDHA8, CDK5, AGAP3, BAZ1B, HIP1, PCDHA7, SMURF1, TSC22D4, ATXN7L1, SLC4A2, SLC25A13, AHCYL2, IFRD1, GNB2, KCTD7, ZNF775, UBE2H, PCDHA11, PCDHA10, NRF1, ARPC1B

Column: 12920_2020_823_MOESM1_ESM.xlsx-AP-2α_-_cancer_vs_non_-cancer-Unnamed_30
Caption: content of modules from particular analysis type has been summarized in the Additional file **1**  Additional file 1. Content of modules from particular Monocle3 approach
Genes (75): RBCK1, UCKL1, TP53INP2, DLGAP4, RBM38, PSMF1, STK4, ARFGEF2, HM13, MAVS, NECAB3, UBE2V1, KIF16B, TAF4, CTNNBL1, ZNF217, SLC35H1, TCFL5, RRBP1, SLC23A2, OGFR, PTPN1, TASP1, SLC9A8, GNAS, NCOA6, CHMP4B, CBFA2T2, PEDS1, KRABD3, TOP1, B4GALT5, PHF20, ACSS2, STK35, ZHX3, ATP9A, ZSWIM3, NCOA3, BLCAP, NPEPL1, TPD52L2, CEP250, AHCY, ZNF512B, PIGU, CST3, RPRD1B, RALY, GMEB2, RTEL1, TRPC4AP, ATRN, OSBPL2, ZNF341, CHD6, PPP1R3D, SAMD10, BCL2L1, DNAAF9, SRC, ARFGAP1, ZNF335, LPIN3, ZMYND8, POFUT1, CABLES2, ENTPD6, PLCG1, SS18L1, ABHD12, ACSS1, DIDO1, PYGB, ZFP64

Column: 12920_2020_823_MOESM1_ESM.xlsx-AP-2α_-_cancer_vs_non_-cancer-Unnamed_36
Caption: content of modules from particular analysis type has been summarized in the Additional file **1**  Additional file 1. Content of modules from particular Monocle3 approach
Genes (73): GAS2L1, PICK1, PATZ1, COMT, MTMR3, TRIOBP, KREMEN1, ACO2, SREBF2, TMEM184B, ZC3H7B, DEPDC5, PITPNB, TCF20, RNF215, PACSIN2, BCR, GRAMD4, TXNRD2, TBC1D22A, NF2, ASCC2, ATXN10, MICAL3, TNRC6B, PARVB, ARVCF, BID, SBF1, CLTCL1, PI4KA, SH3BP1, SLC25A1, LMF2, LIMK2, GGT1, CABIN1, POLR2F, TBC1D10A, SFI1, TTLL1, TPST2, RPS19BP1, DGCR2, CYB5R3, AP1B1, CSNK1E, TOM1, KIAA1671, MED15, SMARCB1, ATF4, GGA1, OSBP2, EP300, POLR3H, ARSA, CDC42EP1, ZDHHC8, JOSD1, NCAPH2, CERK, MYH9, TTC28, EWSR1, PLA2G6, SLC35E4, PLXNB2, TEF, PPM1F, MPST, PRR5, RTN4R

Column: 12920_2020_823_MOESM1_ESM.xlsx-AP-2α_-_cancer_vs_non_-cancer-Unnamed_42
Caption: content of modules from particular analysis type has been summarized in the Additional file **1**  Additional file 1. Content of modules from particular Monocle3 approach
Genes (73): ZNF438, BAG3, ZMIZ1, ECHS1, UBTD1, CHST3, CCDC6, LHPP, ITGB1, PARD3, INPP5F, LRRC20, LRRC27, CAMK2G, WDR37, CUEDC2, BTRC, LZTS2, INPP5A, PDZD7, SFXN3, HNRNPF, DNMBP, KAZALD1, GBF1, SUFU, MGMT, ANXA11, VDAC2, USP54, DNAJB12, TSPAN14, DIP2C, TCF7L2, IDE, ASCC1, PTEN, MAPK8, LDB1, DLG5, MYOF, TRIM8, JMJD1C, SIRT1, ARID5B, MLLT10, DOCK1, CISD1, PAOX, VTI1A, TACC2, SGPL1, PWWP2B, CNNM2, STK32C, NFKB2, SGMS1, CPEB3, ARHGAP21, SH3PXD2A, TUBGCP2, GSTO1, MXI1, CCNY, RGS10, OPHN1, ADK, HK1, METRNL, TET1, RRP12, BMPR1A, CTBP2

Column: 12920_2020_823_MOESM1_ESM.xlsx-AP-2α_-_cancer_vs_non_-cancer-Unnamed_48
Caption: content of modules from particular analysis type has been summarized in the Additional file **1**  Additional file 1. Content of modules from particular Monocle3 approach
Genes (67): SUCLG2, SNRK, IQSEC1, FOXP1, PLCD1, MAPKAPK3, MYD88, ABHD14A, IL17RC, SUMF1, ULK4, CMTM8, ARHGEF3, TRAK1, FLNB, VHL, TREX1, SHQ1, CCDC12, EXOSC7, PRKCD, CTNNB1, ACAA1, STT3B, NKIRAS1, NT5DC2, LIMD1, SLC25A26, GPD1L, NBEAL2, RAD18, GNAI2, ARIH2, PCBP4, NEK4, DUSP7, ATG7, AMT, NISCH, NR1D2, SHISA5, ARL8B, CTDSPL, ATXN7, VGLL4, PTPRG, ANO10, MON1A, BTD, LARS2, IP6K1, ABHD14B, ATRIP, MAGI1, FHIT, UBE2E1, KAT2B, HYAL3, WDR82, HDAC11, OSBPL10, TEX264, GLB1, TGFBR2, TBC1D5, EIF4E3, MAP4

Column: 12920_2020_823_MOESM1_ESM.xlsx-AP-2α_-_cancer_vs_non_-cancer-Unnamed_54
Caption: content of modules from particular analysis type has been summarized in the Additional file **1**  Additional file 1. Content of modules from particular Monocle3 approach
Genes (58): PABPC1, TAF4B, TPD52, ATAD2, PPP1R16A, ARHGAP39, OPLAH, PTP4A3, PDE7A, PLEC, SLC33A2, LRRC24, FBXO32, CYRIB, PTDSS1, OSGIN2, PTK2, SLC45A4, NSMCE2, NBN, OXR1, EXT1, TMEM64, KIFC2, RAB2A, RRS1, BOP1, SACK1H, VPS13B, ZC3H3, GSDMD, RECQL4, MYC, RNF19A, LRRC14, STK3, SCRIB, ZHX2, YWHAZ, TRAPPC9, EEF1D, MTSS1, JRK, GLI4, TOP1MT, PRKDC, RHPN1, SHARPIN, TSNARE1, STAU2, VPS28, DENND3, PUF60, RB1CC1, ASAP1, RDH10, ZFAT, CHD7

Column: 12920_2020_823_MOESM1_ESM.xlsx-AP-2α_-_cancer_vs_non_-cancer-Unnamed_60
Caption: content of modules from particular analysis type has been summarized in the Additional file **1**  Additional file 1. Content of modules from particular Monocle3 approach
Genes (57): RCAN1, SNAI1, ATF3, IER5, EMP1, SLC2A14, CEBPB, ADAMTS4, NR4A2, ZFP36L2, EPHA2, EGR1, MIDN, ARID5A, TSC22D3, NAB2, SLC25A25, SERPINE1, CLCF1, HES1, BHLHE40, RND3, FKBP5, PLK3, FOSL1, KLF4, ZFP36, NR4A1, ZBTB16, FRMD4B, WEE1, RASGEF1B, ZC3H12A, LDLR, ZFP36L1, FOS, KLF9, TAMALIN, JUNB, ETS2, NEDD9, CDKN1A, APOLD1, CSRNP1, JUN, JUND, TGIF1, MT2A, GDF15, PLAUR, IER2, DUSP8, SGK1, EGR2, ITPRIP, TNFRSF12A, NCOA7

Column: 12920_2020_823_MOESM1_ESM.xlsx-AP-2α_-_cancer_vs_non_-cancer-Unnamed_66
Caption: content of modules from particular analysis type has been summarized in the Additional file **1**  Additional file 1. Content of modules from particular Monocle3 approach
Genes (52): RYK, PIK3CB, MED12L, ABTB1, PCYT1A, MCCC1, ZBTB38, CCDC50, RAB43, GSK3B, STAG1, TNK2, ABCC5, LNP1, LRCH3, CRYBG3, TFDP2, CLCN2, TBL1XR1, NMNAT3, MRPS22, PAK2, RPN1, PCCB, KPNA1, EIF4G1, EIF2B5, FYTTD1, TMEM44, NCEH1, MFSD1, FNDC3B, POLR2H, IFT122, ZXDC, ITGB5, PLXNA1, RSRC1, AMOTL2, BBX, BDH1, TPRA1, PDIA5, MBNL1, TMCC1, IFT80, DVL3, EEFSEC, CHCHD6, RUVBL1, PIGX, ACAP2

Column: 12920_2020_823_MOESM1_ESM.xlsx-AP-2α_-_cancer_vs_non_-cancer-Unnamed_72
Caption: content of modules from particular analysis type has been summarized in the Additional file **1**  Additional file 1. Content of modules from particular Monocle3 approach
Genes (51): MPRIP, SREBF1, FLII, EIF4A1, FXR2, TOM1L2, CACNB3, MYO1C, ZZEF1, PEMT, RILP, CAMKK1, B9D1, TP53, CHD3, RAP1GAP2, RNF167, CDRT4, ANKFY1, SGSM2, NEURL4, GLOD4, MED9, LLGL1, KDM6B, SACK1G, PFN1, RAI1, PRPF8, STX8, MINK1, SLC43A2, MPDU1, DTD1, SMG6, ADORA2B, ABR, MYO15A, ITGAE, VPS53, ACADVL, EPN2, PIGL, MNT, PITPNM3, NXN, NDEL1, MAP2K3, MYH10, RPL26, RPH3AL

Column: 12920_2020_823_MOESM1_ESM.xlsx-AP-2α_-_cancer_vs_non_-cancer-Unnamed_78
Caption: content of modules from particular analysis type has been summarized in the Additional file **1**  Additional file 1. Content of modules from particular Monocle3 approach
Genes (42): GRTP1, CRYL1, EFNB2, LATS2, MIPEP, XPO4, CARS2, IFT88, ATP11A, DNAJC15, STARD13, TFDP1, ING1, PDS5B, TSC22D1, FARP1, WWC2, HMGB1, FOXO1, RNASEH2B, STK24, UBAC2, RASA3, PARP4, CAB39L, MCF2L, PCCA, ARHGEF7, DCUN1D2, LRCH1, RAB20, ATP7B, MBNL2, CLYBL, DOCK9, SLC9D1, WDFY2, SLC7A1, TUBGCP3, ELF1, GAS6, RB1

Column: 12920_2020_823_MOESM1_ESM.xlsx-AP-2α_-_cancer_vs_non_-cancer-Unnamed_84; 12920_2020_823_MOESM1_ESM.xlsx-AP-2α_-_PAM50-Unnamed_102
Caption: content of modules from particular analysis type has been summarized in the Additional file **1**  Additional file 1. Content of modules from particular Monocle3 approach
Genes (37): THAP1, RHOBTB2, PTK2B, DPYSL2, ERICH1, PLEKHA2, FBXO16, RAB11FIP1, SLC25A37, PSD3, MSRA, XPO7, FHIP2B, UBXN8, BNIP3L, NUDT18, CTSB, MTUS1, ENTPD4, MCPH1, ERI1, RBPMS, ZNF395, BMP1, ARHGEF10, PINX1, TUSC3, DOCK5, SLC39A14, MFHAS1, C8orf58, SORBS3, EXTL3, GSR, PDLIM2, ELP3, XKR6

Column: 12920_2020_823_MOESM1_ESM.xlsx-AP-2α_-_cancer_vs_non_-cancer-Unnamed_90
Caption: content of modules from particular analysis type has been summarized in the Additional file **1**  Additional file 1. Content of modules from particular Monocle3 approach
Genes (24): PCDHGB7, TAF7, C9orf50, PCDHGA1, PCDHGB5, PCDHGA7, PCDHGB2, PCDHGA11, PCDHGA2, PCDHGB4, PCDHGC4, PCDHGB1, PCDHGB3, PCDHGA10, PCDHGC5, PCDHGA6, PCDHGC3, PCDHGA12, PCDHGA9, PCDHGA5, PCDHGB6, PCDHGA3, PCDHGA4, PCDHGA8

Column: 12920_2020_823_MOESM1_ESM.xlsx-AP-2γ_-_cancer_vs_non_-cancer-Unnamed_6; 12920_2020_823_MOESM1_ESM.xlsx-AP-2γ_-_PAM50-Unnamed_6
Caption: content of modules from particular analysis type has been summarized in the Additional file **1**  Additional file 1. Content of modules from particular Monocle3 approach
Genes (559): ASB3, DPP3, THADA, HEBP1, MAP3K13, FBXO21, PHRF1, RAD9A, BRI3BP, JMJD1C, FKBP2, OSBPL8, SAMD8, DCPS, PUM2, MGMT, SPATA13, SUFU, PARD3B, TRIP12, USP40, PACS1, HDAC4, PTPN4, CKAP5, LSS, RILPL1, CLOCK, MEN1, COBLL1, MRPL33, FBXL14, CAMK2G, NOP2, TGFBRAP1, KCMF1, SLC11A2, RCOR2, ACSL3, LMTK2, AP1S3, KDM2B, DGKZ, KLF13, RASSF3, PECR, LPP, USP12, DGKH, LRP6, ATE1, EHD1, LCOR, PRPF40B, UXS1, MLLT10, MREG, TMEM132A, GPR137, CORO1B, MYC, ATXN2, TNFRSF1A, CAPN10, LTBP3, CACNB3, KDM2A, OSBPL5, ITSN1, IFNGR2, NT5DC3, PGAP2, ZMIZ1, APPL2, FER, COMMD1, MGAT5, TAF1B, DNAJB12, RBMS1, TMEM109, CLASP1, SWAP70, PASK, GSTO2, SPPL3, PTCH1, CHKA, RRAS2, NDUFS8, PXN, ARHGAP42, CFL1, TXNDC16, NUCB2, DAGLA, CDK4, PLCB3, PER2, PDZD7, ZNF664, ACAD10, ELK3, SOCS7, SMUG1, GDI2, TEAD1, DUSP28, CEBPZ, CPEB3, GAPDH, AP2A2, CCNY, PCGF5, TSPAN31, RSF1, PARD3, AGPS, DDB1, ZNF438, RCN1, CFLAR, CLNS1A, DPF2, SGPL1, STARD10, ATG4B, SSRP1, DEAF1, GMPPA, TUBGCP2, ELK4, RIC8B, SH3BP4, EXOC6, TCP11L1, NT5C2, RTN4, SREBF1, ARID5B, RNASEH2C, TEAD4, COMTD1, MLF2, ARHGAP32, ARHGEF17, ESRRA, GAB2, RABGAP1L, PHF21A, BCL9L, TCHP, NADSYN1, CCDC91, COPZ1, ZNF462, RALB, RSU1, CAPN1, ITPR2, USP54, GFOD1, SPATS2, FADS1, DIP2B, TMEM50B, RAD54L2, IFT54, PCNT, NDUFA10, NBAS, PPP2R1B, ZBTB20, PPP1R14B, PWWP2B, RNPEPL1, GPC1, CTBP2, B3GAT3, ING5, LCLAT1, ZNF689, METTL8, FBXW8, NAA40, DENND1B, ELOVL5, GOT1, MAML2, TET3, CORO1C, FASN, UNC93B1, FCHSD2, DGKD, TACC2, RAB30, MADD, CSTPP1, NCOR2, TBC1D16, ABI2, AFTPH, AHNAK, SGMS1, LRP5, CCDC6, PRDM10, DLG5, MARK2, TRIM8, POC1B, PANX1, EHBP1, DIP2A, EIF3A, TARBP2, SERINC5, LRRC27, PPARGC1B, PKNOX1, CRADD, SSH3, TPCN1, DNPEP, PPP1CA, FAM53B, AFAP1, WDR12, LIMS1, CDYL2, LRIG3, TMEM131, D2HGDH, LDLR, STIM1, ADIPOR2, NAA25, ATG9A, UBC, REL, ANKRD39, SHOC2, UBE2G2, IGHMBP2, IL6R, CRY2, PPFIA1, MSI2, PARVA, AGAP1, ATF7, VPS37B, PDHX, CD82, NFE2L2, RAB35, HDLBP, GPR157, CTDSP2, HPS1, MRPS6, NFATC2, ZNF704, CD59, AACS, SNX25, ZNF638, N4BP2, PPTC7, SCD, RALGAPA2, XRCC5, KAT5, DIP2C, XPNPEP1, CD9, SERTAD2, ANXA11, DYNLL1, ARMC9, C2orf68, UGP2, MAP4K4, ANAPC5, SLC25A12, INSIG1, C2orf76, FAM168A, SIPA1, UBXN7, USP34, PEX16, PTTG1IP, CELF1, ZNF710, CDKL5, BCOR, UEVLD, UVRAG, P2RX4, GPD2, CHFR, SF1, TPCN2, ETV6, FEZ2, CPT1A, STK32C, DUSP16, SIRT1, WDFY1, USP39, NCAPD2, TMEM120B, PPP2R2D, PUS1, VSIG10, VDAC2, SBF2, SLC35F2, ERN1, TOP6BL, INPP5A, RCAN3, RTN3, ATL3, GOLGA3, TTC12, BMPR1A, CLIP1, SERGEF, DDB2, SCYL1, MON2, TANK, ATN1, INPP5F, BAG3, DHCR24, RELA, BAD, CREB1, NCOA2, SSH1, MED13L, FGD4, ACTR6, RNFT2, SOS1, ATP6V1E2, ATF2, DAZAP2, FMNL2, TAOK3, PACSIN3, ARHGAP21, MAP3K11, FRMD8, LRTOMT, PDE6D, REST, AAK1, PRDM15, ASCC1, PHB2, YAP1, TLK1, FARP2, R3HDM2, WWTR1, PRH1, PPP1R7, UBR3, GLTP, CTTN, PSMA1, BTRC, ZFTA, ANKRD13D, CTDSP1, LIMA1, PDIA6, PITPNM1, POLD3, RREB1, PFKL, RRP12, DENND5A, KAZALD1, MACROD1, SMARCC2, LGR4, EPC1, LRPPRC, DEPDC4, MLXIP, EXOC6B, TET1, SCARB1, SPATS2L, IPMK, TRIM44, PLEKHA5, EHBP1L1, TCF7L2, ACER3, HLCS, C2CD3, TMEM80, SP1, AMBRA1, POLR2L, ZBED5, DNMBP, FADS2, DHCR7, RHBDD1, SIK3, SPSB2, BAZ2A, ADARB1, MTA3, HIP1R, CKAP4, PITPNM2, CCND1, HIPK3, ERC1, GIT2, APP, STX2, STK16, PLEKHB2, DYRK1A, ANKRD44, LDB1, LTBR, TRAPPC10, LRRC56, LRRC20, ARHGAP12, BRWD1, GSTO1, ULK1, ACTR1A, C2orf42, MAST4, RAD52, RNF10, FBRSL1, TMTC2, TTBK2, THAP4, FHIP2A, TSPAN14, NHEJ1, LZTS2, HSD17B12, PNKD, CRY1, HNRNPF, CNOT12, TM7SF2, EML3, ATG16L1, DNMT3A, VPS37C, RHOQ, ECHS1, ASB13, PTPN14, ATP2A2, SETD1B, CAB39, STOX2, ZNF827, CNNM2, C11orf68, CD151, CLPB, C2CD2, USP6NL, AEBP2, MXI1, TTC7A, RBM19, SP3, RDX, LHPP, DNAJC1, DIS3L2, HS1BP3, TMEM123, APLP2, WDR37, PLEKHM3, PRDM4, GBF1, HK1, POLR1A, SFXN3, ZMYND11, ZC3H10, VTI1A, TTC21B, DOCK1, ANKMY1, NUDT22, RASSF8, NCK2, TAF4B, PPHLN1, CCDC92, RGS10, MYOF, SLC19A1, ACVR1, GNA11, IFNAR2, OPHN1, CBL, UBTD1, SIGIRR, LDLRAD3, EP400, ARAP1, VEGFB, COPS7B, BCL7A, FRS2, TMBIM1, ZRANB3, ABCB9, EXT2, BACH1, LRRFIP1, CHD4, TUBA1C, COX7A2L, MFSD6, PRDM11, IKZF4, KLF7, TTL, SF3B2, NUMA1, PTMA, REEP3, AGPAT3, C12orf60, PTDSS2, SPOPL, STAT6, ADCY6, DNAJC4, PKP4, INPPL1, ADK

Column: 12920_2020_823_MOESM1_ESM.xlsx-AP-2γ_-_cancer_vs_non_-cancer-Unnamed_12; 12920_2020_823_MOESM1_ESM.xlsx-AP-2γ_-_PAM50-Unnamed_12
Caption: content of modules from particular analysis type has been summarized in the Additional file **1**  Additional file 1. Content of modules from particular Monocle3 approach
Genes (274): ZNF48, LMBR1, APRT, ZDHHC1, BRI3, GLIS2, OSBPL7, GLYR1, BCL7C, DRC4, PTPN12, CHCHD3, MLYCD, KATNIP, EXOC4, COG5, CREB3L2, FASTK, TRAP1, GCC1, MMP15, SLC12A9, TMEM140, CNOT1, IQCK, TBC1D24, IMPG1, CDK10, ADCY9, SPG7, ARPC1A, PHKG2, CMIP, BFAR, UBN1, FHOD1, IMMP2L, CREBBP, RHEB, CFDP1, EEF2K, ZFHX3, ANKRD24, CUL1, ZNF83, PRKRIP1, SLC25A13, IMPDH1, CDK5, ZCCHC14, TRADD, GNB2, GIGYF1, HSF4, LUC7L2, TMEM219, CDR2, COTL1, SPTBN5, AGAP3, ALG1, JMJD8, AGBL3, CLEC16A, WDR91, SLC9A5, TAF1C, ZNF382, FBXO24, PMM2, KRABD3, KIAA0513, MPV17L, SBK1, PRMT7, SRRM2, E4F1, ABCB8, MATCAP1, AXIN1, TCF25, ARHGAP17, PLA2G15, LONP2, AMFR, FTO, AP1S1, NDUFB10, UBE2H, CHD9, NDE1, ZNF398, NRF1, LITAF, DCUN1D3, GFER, RAB26, MVD, TRAF7, EMP2, SMURF1, DBNDD1, CHTF18, TAOK2, WWP2, PPP1R3E, GALNT11, FAM194C, RHBDF1, TYW1B, WDR27, ZNF213, TBC1D10B, ZNF19, POR, HAGH, RHBDD2, CORO7, BCKDK, ANKS3, PHKB, NANOG, ARPC1B, ZC3H18, N4BP1, NTHL1, CCDC57, PNPLA8, CENPT, PKD1, ZNF277, GTF3C1, ST7, ATXN7L1, BANP, ZNF775, AGK, PTCD1, ST3GAL2, ACD, THOC6, DYNC2I1, MC1R, TSC2, USP7, TNRC6A, XPO6, SRCAP, MAP1LC3B, NSMCE1, FAHD1, SLC37A3, EPHB4, LUC7L3, ADHFE1, CTCF, PARD6A, ERI2, TYW1, KLHL36, PRKAG2, CARHSP1, TECPR1, NUTF2, TFAP4, NPRL3, ELMOD3, MGRN1, WDR90, EME2, BCAR1, USP31, NUP93, ZNF747, CYBA, LENG8, WFIKKN1, SOX4, STX1B, WDR24, LIMK1, IFT140, ESYT2, RANBP10, RPUSD1, MAZ, ATG16L2, HIP1, FAM193B, LMF1, PARN, SNX29, C20orf203, UBE3C, FBXO31, PHLPP2, SLC12A4, GFOD2, KIFC3, HAPSTR1, SNTB2, METTL9, ADAMTS13, SYT17, NAA38, HCFC1R1, ZNRF1, SPSB3, PRRT2, ZNF263, FBXL19, SH2B2, VAC14, TXNDC11, STUB1, SIAH1, RABEP2, CUX1, MVP, WDR59, FAM156A, TSC22D4, MYO15B, ATP6V0D1, SPIRE2, UNKL, DNAH1, SND1, HIPK2, WWOX, RBM33, DDIT3, MKLN1, MPG, GALNS, ZDHHC7, SRPK2, METRN, KCTD7, RAB40C, PSKH1, IL11RA, RAB11FIP3, NME4, MAPK3, KIF22, DNAJB6, KLHDC4, ITPRIPL2, IFRD1, TTLL3, SLC4A2, POLN, TUBB3, PABPC1L, ABHD11, LHX4, GTF2IRD1, GLG1, IKBKE, CSAD, CCDC102A, PIGQ, ANKRD11, TMUB1, CMTM4, GABRR2, TK2, ACSF3, BTBD19, MAPK8IP3, MBTPS1, VPS4A, USP10

Column: 12920_2020_823_MOESM1_ESM.xlsx-AP-2γ_-_cancer_vs_non_-cancer-Unnamed_18; 12920_2020_823_MOESM1_ESM.xlsx-AP-2γ_-_PAM50-Unnamed_18
Caption: content of modules from particular analysis type has been summarized in the Additional file **1**  Additional file 1. Content of modules from particular Monocle3 approach
Genes (146): RPS6KB1, ACBD4, NPLOC4, MLX, WBP2, CYTH1, TRIM47, MED13, FDXR, DHX8, CCDC47, GOSR2, GNA13, CYB561, SLC38A12, LIG3, SKA2, NARF, SLC39A11, CHMP6, XYLT2, PLEKHM1, CDR2L, VEZF1, LASP1, RPTOR, CWC25, PDK2, SPOP, PRKAR1A, EXOC7, PRPSAP1, DDX5, NAGLU, LRRC45, AKAP1, PPM1D, ANAPC11, MAP3K14, ZNF652, UNK, TUBD1, TNFAIP1, MED1, HEATR6, FAM117A, CASKIN2, YPEL2, MXRA7, CLTC, FOXK2, PCYT2, TNRC6C, GALK1, ACTG1, KCTD2, TLK2, SMARCD2, CSNK1D, MAP3K3, ASPSCR1, RAD51C, P4HB, ANKRD13B, DCAKD, MRPL38, RECQL5, STXBP4, AFMID, ACLY, FBF1, BPTF, GAA, TRIM65, TSEN54, SAP30BP, PCGF2, APPBP2, MTMR4, POLDIP2, UBE2O, PGS1, GRB2, ATP6V0A1, TEX2, GGA3, USP36, CDK12, NEK8, QTGAL, TRIM37, HELZ, MYO18A, CDC42EP4, HDAC5, NBR1, DUSP14, ARMC7, AP2B1, PNMT, NHERF1, CUEDC1, BCAS3, PGAP3, FBXL20, PHF12, TBCD, ERBB2, RARA, CPD, AATF, WIPI1, SPATA20, TEX14, MED24, THRA, STRADA, HEXIM2, NF1, GIT1, TAF15, STARD3, PIP4K2B, PSMD3, PLEKHH3, PCTP, PPP1R9B, ZNHIT2, SPAG9, USP32, GGNBP2, DDX42, SEC14L1, RAB40B, SLC26A11, SPHK1, NMT1, SMURF2, GPRC5C, SSH2, SLC38A10, RAB5C, MLLT6, UBTF, NFE2L1, ACACA

Column: 12920_2020_823_MOESM1_ESM.xlsx-AP-2γ_-_cancer_vs_non_-cancer-Unnamed_24; 12920_2020_823_MOESM1_ESM.xlsx-AP-2γ_-_PAM50-Unnamed_24
Caption: content of modules from particular analysis type has been summarized in the Additional file **1**  Additional file 1. Content of modules from particular Monocle3 approach
Genes (109): KCTD17, CABIN1, GAS2L1, MICAL3, ASCC2, DRG1, SF3A1, KIAA1671, SNAP29, ZBED4, CBX7, MYH9, ARFGAP3, PI4KA, PCDHA5, PCDHA1, PDXP, SMARCB1, CRELD2, GTPBP1, GRAMD4, PCDHA10, TRIOBP, EP300, BCR, RANGAP1, CRKL, TRABD, PPM1F, TBC1D22A, MPST, DGCR2, TTLL12, ACO2, HIRA, THOC5, CSNK1E, OSBP2, PPARA, AP1B1, POLR2F, ZDHHC8, LIMK2, PLXNB2, PCDHAC1, PCDHA6, TBC1D10A, SAMM50, PACSIN2, PCDHA7, PCDHA12, DEPDC5, HDAC10, CYB5R3, TMEM184B, MAPK1, PCDHA13, BID, CERK, PARVB, KLHL22, SLC35E4, RTN4R, SLC25A1, TST, TOB2, MICALL1, KREMEN1, PCDHA3, PCDHA11, TNRC6B, RNF185, TXNRD2, PISD, SH3BP1, PPIL2, SUN2, MED15, NF2, PEX26, ARVCF, PCDHA2, PCDHA4, SNRPD3, NCAPH2, SFI1, PITPNB, BCL2L13, PCDHA8, RNF215, ZC3H7B, SREBF2, PRR5, CDC42EP1, MORC2, PLA2G6, ATXN10, COMT, TOM1, TTC28, TPST2, TCF20, UBE2L3, PATZ1, YPEL1, CLTCL1, PCDHA9, TTLL1, BRD1

Column: 12920_2020_823_MOESM1_ESM.xlsx-AP-2γ_-_cancer_vs_non_-cancer-Unnamed_30; 12920_2020_823_MOESM1_ESM.xlsx-AP-2γ_-_PAM50-Unnamed_30
Caption: content of modules from particular analysis type has been summarized in the Additional file **1**  Additional file 1. Content of modules from particular Monocle3 approach
Genes (98): DMWD, VASP, ZNF580, ERCC1, STRN4, TMEM91, TEAD2, MZF1, ZNF552, ZNF296, PRX, RPL37A, ZNF444, DEDD2, TRAPPC6A, PIH1D1, ERF, ZNF586, YIF1B, GRAMD1A, TOMM40, SIPA1L3, BCL2L12, SAMD4B, CIRBP, SPHK2, ZNF787, MBOAT7, NAPA, BBC3, GEMIN7, CADM4, HNRNPL, EEF1G, SIX5, ETFB, RPL10, NR1H2, PAFAH1B3, ZFPM1, ITPKC, LIG1, ARHGEF1, CCDC9, GARRE1, BCKDHA, TGFB1, SYMPK, OPA3, HNRNPUL1, ZNF581, RPL18A, GPI, NOSIP, CIC, DBP, TMEM143, EGLN2, PRMT1, RPS9, PEDS1-UBE2V1, RPL22, SIRT2, BLVRB, FKRP, ACTN4, USF2, PPP5C, AKT1S1, CCDC106, FBXO46, PRR7, ZNF507, RPL28, CCDC97, ZNF628, PPP1R12C, AP2A1, RPL23A, PNKP, RPL36, NPAS1, ZNF771, CATSPERG, SAE1, ZNF837, GSK3A, PRKD2, ZC3H4, PAK4, MED29, MARK4, AKT2, PEX11G, ETV2, GYS1, EML2, ANKRD27

Column: 12920_2020_823_MOESM1_ESM.xlsx-AP-2γ_-_cancer_vs_non_-cancer-Unnamed_36; 12920_2020_823_MOESM1_ESM.xlsx-AP-2γ_-_PAM50-Unnamed_36
Caption: content of modules from particular analysis type has been summarized in the Additional file **1**  Additional file 1. Content of modules from particular Monocle3 approach
Genes (98): TPRN, BRD3, FANCC, STOM, PTRH1, NCS1, RXRA, STXBP1, ABCA2, EHMT1, SLC27A4, IPPK, NFX1, SH3GLB2, GNAQ, SPTAN1, RCL1, KANK1, RGS3, NFIB, VAV2, HABP4, MAPKAP1, ABCA1, CAMSAP1, WNK2, MLLT3, NR6A1, USP20, AGTPBP1, CRAT, TLE1, CDC14B, BICD2, ZMYND19, SPIN1, QSOX2, CLTA, MED27, GPR107, ARRDC1, SLC44A1, PTGES2, INPP5E, RAPGEF1, BRD10, ANAPC2, DENND1A, ODF2, SET, TBC1D2, GALT, SNX30, GARNL3, CIZ1, C9orf85, NEK6, UBE2R2, GOLM1, TXN, EEIG1, WDR5, TRAF2, CDK5RAP2, ST6GALNAC6, INVS, NACC2, MAMDC4, SCAI, DAB2IP, STRBP, ABL1, TTLL11, TJP2, NINJ1, NOXA1, DDX31, AGPAT2, AUH, LRRC8A, FAM120A, MTAP, KDM4C, RNF38, SMARCA2, EXD3, CENPP, LRSAM1, RALGPS1, PHF2, FNBP1, RALGDS, SNAPC4, NANS, SEC16A, ST6GALNAC4, NOTCH1, ANP32B

Column: 12920_2020_823_MOESM1_ESM.xlsx-AP-2γ_-_cancer_vs_non_-cancer-Unnamed_42; 12920_2020_823_MOESM1_ESM.xlsx-AP-2γ_-_PAM50-Unnamed_42
Caption: content of modules from particular analysis type has been summarized in the Additional file **1**  Additional file 1. Content of modules from particular Monocle3 approach
Genes (92): CYB5R1, SDCCAG8, CNST, RASAL2, ARID4B, DDX59, TIPRL, ENSA, IRF2BP2, ZBTB7B, RNPEP, UCK2, HDGF, TTC13, PRCC, ADAM15, CAPN2, TARBP1, EFNA3, SCYL3, MIA3, MPZL1, MTR, SMG7, ARHGEF2, GUK1, CDC73, SMYD3, NOS1AP, ABL2, DYRK3, PARP1, SNX27, NVL, THBS3, TAGLN2, CHD1L, ENAH, ACBD6, HHAT, OTUD7B, CDC42SE1, INTS7, PIGC, MEF2D, LYST, IPO9, POGK, DSTYK, EFNA4, INTS3, SMYD2, GPATCH2, CREB3L4, TARS2, LGALS8, ARNT, CRTC2, NDUFS2, SOX13, DCST1, SLC39A1, PI4KB, CLK2, EFNA1, SNAP47, MAPKAPK2, C1orf198, RPRD2, ARL8A, KDM5B, KIAA0040, FIRRM, GATAD2B, USF1, NEK7, URB2, ARF1, TPM3, RNF2, SRGAP2, SCCPDH, GALNT2, BCL9, SHC1, CDC42BPA, OPN3, PSEN2, CCT3, TMEM9, LMNA, POGZ
